Source: Rummagene, which extracts columns of genes from supplementary tables. Genes are given as human symbols even where the study used another organism, and not in the table's order.

Genes (12): CCL13 CCL15 CCL17 CCL7 CCL8 CHI3L1 CSF1 MIF TNFSF10 TPO TSLP VEGFA
Column: Datasheet1.pdf-1-MCP-1

Paper: PMC11797753
